Paper: PMC12317378
Source: Rummagene, which extracts columns of genes from supplementary tables. Genes are given as human symbols even where the study used another organism, and not in the table's order.

Column: v1.xml-Table_1-Gene_Symbol
Genes (52): SMAD7 MAP3K1 MMP2 IL1R1 TNF COL3A1 MAP2K1 MMP14 RAC1 ADCY6 PTK2 TIMP1 SERPINE1 NR4A1 CREBBP RAPGEF3 RHOA MAPK14 SRF PRKG1 ITGB1 NFKB1 MMP1 MYC CCN2 ACTA2 TIMP2 RAF1 LOXL2 BAMBI CEBPB TGFB1 MAPK8 MMP9 COL1A1 PIK3CA TRAF6 EDN1 EDNRA FN1 PRKACA MAP3K5 MAP2K4 PDE10A IL6 KRAS ACTG1 POSTN ROCK1 AGT NFATC1 MAP2K3

Column: v1.xml-Table_3-NetNode
Genes (12): TIMP2 MMP2 CCN2 IL6 FN1 MMP1 MMP14 TIMP1 NDUFB6 POSTN MMP9 SERPINE1
